Paper: PMC10643824
Source: Rummagene, which extracts columns of genes from supplementary tables. Genes are given as human symbols even where the study used another organism, and not in the table's order.

Column: NOP2-10-7544.nxml--Search_ID
Caption: S1S2S3S4S5S6S7S8S9S10S11S12S13S14S15S16S17S18S19S20S21S22S23S24S25S26
Genes (14): RPS26 RPS24 RPS5 PSMD1 RPS23 RPS19 RPS18 RPS20 RPS17 RPS15 RPS13 RPS25 RPS21 RPS16
